Paper: PMC4775275
Gene lists read by software from the paper's tables and supplementary files (Rummagene). Names were converted to human gene symbols, whatever the organism studied; row order is not kept.

Column: v1.xml-Table_7-Class; v1.xml-Table_8-Class
Genes (9): C9 C12orf57 C3 C7 C4A SUPT20H C5 C6 C2
